Paper: PMC8984020
Source: Rummagene, which extracts columns of genes from supplementary tables. Genes are given as human symbols even where the study used another organism, and not in the table's order.

Column: fnut-09-857370.nxml--Specific_metabolism_enzyme
Genes (4): CYP1A1, CYP1A2, CYP2B6, CYP3A4
